Paper: PMC11957416
Gene lists read by software from the paper's tables and supplementary files (Rummagene). Names were converted to human gene symbols, whatever the organism studied; row order is not kept.

Column: j-58-00321-sup7.pdf-6-C11
Genes (8): C5, C2, C7, C4A, C9, C3, C12orf57, C6

Column: j-58-00321-sup7.pdf-7-Unnamed_0
Genes (7): C9, C6, C7, C4A, C5, C2, C3
